Source: Rummagene, which extracts columns of genes from supplementary tables. Genes are given as human symbols even where the study used another organism, and not in the table's order.

Genes (5): C4A, C2, PRKG2, BMPR1B, AMD1
Column: 41598_2017_Article_18261.nxml--Unnamed_0
Caption: For Experiment 2 (Fig. 6 and 7, Table **3**)  Individual Michelson contrast thresholds difference after training (Experiment 2)AMD1AMD2AMD3AMD4C1C2C4

Paper: PMC5758612
